Paper: PMC10980373
Gene lists read by software from the paper's tables and supplementary files (Rummagene). Names were converted to human gene symbols, whatever the organism studied; row order is not kept.

Column: medi-101-e30192.nxml-Table_1-ID
Genes (5): SDC3, EXT2, CDK1, G6PD, HS2ST1
